Paper: PMC6726696
Gene lists read by software from the paper's tables and supplementary files (Rummagene). Names were converted to human gene symbols, whatever the organism studied; row order is not kept.

Column: CAS-110-2960-s009.docx-0-down-regulated_n_64
Caption: filtered genes that were positively correlated with circCRIM1 expression in our microarray data (Figure **S4**)  Click here for additional data file
Genes (25): AOC2, BPIFB6, CCDC60, DUSP29, EPHA1, FGFR2, GLIS3, KCNJ13, KDF1, MAP3K13, MIOX, NEUROD2, OR2C3, RAI2, RBP4, RGMA, ROR2, RTL9, SLC22A15, SPDEF, SPTBN4, VAV3, WNT6, XRRA1, ZNF175

Column: CAS-110-2960-s009.docx-0-down-regulated_n_64_1
Caption: filtered genes that were positively correlated with circCRIM1 expression in our microarray data (Figure **S4**)  Click here for additional data file
Genes (12): AOC2, CCDC7, FGFR2, KALRN, KRT33B, NEUROD2, PDLIM2, SLC9A1, TLCD4, TMEM59L, XRRA1, ZFP92
